Paper: PMC6319179
Gene lists read by software from the paper's tables and supplementary files (Rummagene). Names were converted to human gene symbols, whatever the organism studied; row order is not kept.

Column: bhy286.nxml--Gene_symbol
Caption: The cell-type-associated higher expression genes may serve as cell markers. There are 2**1**  The top 20 VEN-associated higher expression genesRNA5SP352Y_RNAVAT1LFEZF2CHST8ACA64LYPD1SULF2ALKBH3FABP6PLP1METRNLMBPLINC00982RNU6-1240PRGMAPRR5NPYHAPLN4SOHLH1
Genes (15): ALKBH3, CHST8, FABP6, FEZF2, HAPLN4, LYPD1, MBP, METRNL, NPY, PLP1, PRR5, RGMA, SOHLH1, SULF2, VAT1L
